Source: Rummagene, which extracts columns of genes from supplementary tables. Genes are given as human symbols even where the study used another organism, and not in the table's order.

Genes (1987): LGMN PPARGC1B NAE1 HSD3B7 CHST7 TMEM50B MTURN PPP2R5A ZBTB7B CPNE7 SCFD2 ALOX5 LAMA5 LPAR5 HSF4 ETHE1 ZDHHC5 CFP BLCAP TFPT L3HYPDH BAG3 MRPL44 EPS8 RP9 FANCM WNK2 CDC42BPG RRAGB SDC3 HSDL2 FOXO4 L3MBTL3 RNF19B SGCE SOCS6 PPP5C DGKH ATF6 HYOU1 H2BC5 SPATA6L RRAGD OAT MR1 ZFP62 RIBC1 XG PRKCD AGBL3 RASD2 CNR2 KIF1C UQCRB GOLPH3 STOM STX18 TIAM1 MAPRE2 ZC3H6 FBXO25 GRAMD1C BEGAIN RMDN1 POLM TPM2 SERP1 ZSCAN2 GEN1 AXL BMF SMPD3 FAM131B SLC30A4 PTPRF NEDD4L DNASE1L1 TMEM204 ARHGAP21 FER ASGR2 ZAN FHL1 NPHP3 MED22 KYAT3 GRINA SMIM3 PLEKHA5 SDHAF2 SMAD2 CAPN3 RHOBTB1 UST TLL2 MROH5 SLC15A3 CEBPE IL27 UBE2F HSPE1 MINDY3 SEPHS2 COMT PPA1 GJB2 MGME1 MAFB MS4A8 MFSD1 LYPD8 MID2 DUSP19 CYGB NDUFB1 FAM117A ZNHIT6 DMTF1 ADM2 RRAS LAMP2 SIPA1L2 PRCC CLUH RGS18 KCNJ14 CNKSR3 GATM SLC39A1 ERP27 SAC3D1 ZNF286A LRATD1 ATG3 PALM2AKAP2 TMTC4 TSPAN33 EMC3 WSCD1 RAP1B CAMK2G CELF5 RAMP3 SOX4 EHD4 HIC1 RETREG3 AMD1 EMILIN2 MACO1 FAR2 AMPD3 GUCY1A1 UBE2G1 PDE3A ALDH4A1 FAM50A ELANE TRAF5 ITPRIPL1 OST4 INPP5E C2CD5 RSAD2 ZYX EPB41L4B CHCHD10 LGR6 ANKRD26 VCAN LRCH1 DNASE1 ZPBP2 DCXR SP100 DOCK1 DRAM2 DAB2 EXD1 SLC2A1 GADD45B GKAP1 CLEC5A CACNA2D1 DYSF P4HA1 ATP1B1 FAM20A ADGRL1 ARHGEF9 SCYL1 INO80C TMEM135 RABGAP1L DNAJC21 PCDH15 IRF2BPL COX6A1 S1PR1 FKBP15 MAD2L2 ADPGK CEP83 GCLM PHACTR4 PHOSPHO1 ALAS1 ESYT3 GTPBP8 GRN CRTAM LGALS3BP ZBTB46 DGKZ FBXO7 RFC5 ADAR FCER1A C1QA MAPK11 ATG2A TXNDC17 SUMF1 P4HTM DMD NUDT3 PDE8A TALDO1 CA5B GJA10 PDIA3 IP6K2 MPP2 PIK3CB MACROH2A1 AKTIP BCL2A1 IFNLR1 TGFA SH3GLB1 TET1 CTSB CCR3 ATP7A SERPINB2 TTI1 RNPEP COX7B CNDP2 TRIM65 ZNF572 RNASE10 CD80 APRT FOXS1 PILRA SLC12A7 AP1M2 SLC16A11 PDIA5 CDC25B SLAMF8 TENT5A CD226 ADAP2 LCN2 NLRC4 LY86 HHLA2 RNF149 ZNF512 ZNF154 MXD1 RSL1D1 ANKRD2 CMTR2 CTSS LMNA CD8B MTMR12 ZCCHC2 MOV10 GSS KIF5C TRIM38 TNF REEP2 C2 ITGA5 PHC1 OAF CCND3 MITF STX2 SBF2 SURF4 SLC25A17 DYRK3 RGS10 CFAP126 SNX9 RASGRP4 ACER3 ABCG1 CXCR6 RILPL2 DUSP22 DPAGT1 FUNDC1 XPO6 MBOAT1 MRC2 IRF3 CMPK2 GOLGA7B IDO1 MYLK AK3 RIPK3 HRH1 RGS17 ANKRD31 SH3PXD2A CHM TNIP3 KATNAL1 SRPK2 SYTL3 ECM2 MSH2 TAPBPL TNR OSCAR KLRC1 MAGEE2 PTGIR PARP3 MAF SLC25A19 PAQR7 RAD51AP1 TRIM8 MFSD2B SLC36A1 MAPK14 NIBAN2 APLP2 TAP1 MNAT1 GPER1 AASS FERMT3 ST6GALNAC6 GPCPD1 NKG7 STXBP6 SGCB CPT1C CXCR4 ADARB1 SDHD LRRC25 NRAP C1QC SCAMP1 CCR6 BLOC1S5 ZFYVE9 TXN BCL2L15 MTM1 TULP2 KCTD19 WDSUB1 HK2 GBA1 CSTB SLC5A6 CCDC181 FCER1G UBE2V2 CHP1 SNX10 CPA3 STMN1 SELENOP HRH4 WHRN IL10RB SCN4B CRYBG3 PRXL2A CLTB TNFSF14 ROR2 LIX1L PMM2 NR1D1 HDHD3 MSRB3 RNFT1 CORO1B SERPINE2 HIBADH SVIL GPR141 DHRS9 PDLIM1 DHX34 MPEG1 CD27 PROM1 LDLRAD4 ECM1 PLOD3 FRZB PROKR1 EVI5 CDR2 TMEM161B TRIM25 BIN1 TRAF7 CDS2 ATP5MC1 DUSP2 DTX1 CRTAC1 DEPTOR PRKCB LIF CRYM PRNP PDE2A LETM1 SEC11A VAT1L PARVB PPP1R16A TRIP4 MDH2 KLRC2 MTSS1 GPR55 DDX19B GNG2 SPRY2 XYLT1 ZNF177 AOX1 UQCR10 MAP3K20 MB21D2 CHIC1 CYP2U1 MTHFD2 IRS2 IFIT5 SPIN4 EDEM2 ZNF140 CCDC187 GPR31 ZDHHC14 CXXC5 PRICKLE3 ADCY4 SPNS1 TNFSF9 TRADD SUSD1 TCIRG1 ITSN1 CCDC86 GNA12 JAM3 KEAP1 ABAT DHRS4 PDXK LHPP ZNF618 TNFRSF11A NRN1 DENND2A TOMM40 ZNHIT3 MCFD2 MAP2K3 FCGR1A KCNJ2 UPB1 PLPBP ACVRL1 ADA TH SNX24 NRG1 DCSTAMP DGKG PSMF1 ATOX1 MARVELD1 ZSCAN30 ICAM3 SPATA24 HSD17B12 NECAB2 PCBD1 WEE2 MS4A2 KCTD15 ABI3 ADHFE1 MIMS2 MAPKAPK3 P2RX1 HPGD ZNF462 ACSL6 BMP2K G2E3 SMS FADS3 ANKRD9 FAM3B PRODH CYSLTR2 TMCO1 CFAP69 SSH2 NXPE3 TRIM21 FKBP4 ZSWIM5 VSTM2L HMOX1 HPCAL4 ELMO2 ARRDC4 ASAH1 TSTD3P FXYD3 SOS1 TCN2 CUBN ERMAP NMT1 GAS2L1 KTN1 POLG2 LPAR1 TARS3 TPM1 NIPAL1 IKBKB ZP3 PMS2 CCR2 UBE2O MED28 JMJD1C SV2A IFT57 LPCAT3 LNX2 MSRB2 CBX1 ASPH SLC2A6 APBB3 QRSL1 PIK3IP1 PLP2 KLRB1 PARP2 PMF1 HORMAD1 TFPI NMI CASP7 ESRRA OSBPL6 ARHGAP5 BAK1 CDCA7L LMBR1L TREML2 CC2D2B CMBL PLAUR TCP11L2 ZNF287 CALHM2 DISC1 ZMIZ2 RTP4 ATG12 NPEPPS IL17RC PHF2 SBK1 IL12B ARSG JMJD6 TCAF1 DOCK7 ENO1 STEAP3 NSRP1 DDB2 LRRC28 PDCL DUSP10 PXN ZBTB1 MAFF PSMA6 SNX18 PSMB10 A2M ALDH1A1 GGT1 TICAM2 TPM4 SFXN3 OCLN PRDM16 IL1R1 LIN52 SEPSECS ERICH6B SAG HERPUD2 SCARF1 JAKMIP3 FLACC1 ZSCAN31 MS4A14 TMEM198 DPF3 SEMA4D TSPAN32 METRNL CCNJL STXBP1 TMEM184B ACER2 ENHO PLXNA2 GSR C1QB GPR174 PLEKHH1 RARA ZBTB14 IQGAP2 RIPOR3 GOLM1 APPL2 SURF6 CISD2 SMC5 IQSEC2 EPHX1 SERF2 COX7A1 IFI27 ZNF135 PELI2 KLC4 CLIP1 PSME1 PLAC8 SCN1B FHL3 XAF1 SLC16A1 RIDA SLC46A2 ANKRA2 ACADVL SULT2B1 CD248 CDH24 NFKB2 NFE2L2 LAMA4 FTH1 PLCB3 NR4A1 BTBD19 NOL3 SLC35G1 AFF1 CMAS RRM2B CCL8 VCPIP1 LAMP1 HSPA12B SULF2 INTS7 HBA1 GZMA IFI44L SYNGR2 MAP7D1 PTPRS H1-0 CD209 SYCP1 COX7C PRPSAP1 S100A1 TRAF3IP3 PARP14 LMNB1 DLL1 FAM20C FRMD4A CASP3 AGMAT PEPD PLEKHF2 ID1 MT-ND6 SLFN14 GGT5 MOB1B IL20RA NFE2L3 CXCL16 PI16 UNC5A TAP2 ADAMTS2 KCTD12 ARSK ATP6V1A TOB1 STOML1 MAPK12 PDE7A LPAR2 SCPEP1 ALAD NOD1 ALOX15 PREB MYO9A IPO5 ARSA DNAJC1 PRMT2 IVNS1ABP DOCK5 WDR41 NUDT11 GNE LPIN2 RAD23B SYNJ2BP IFIH1 ACP2 SRPK3 PPME1 DIRAS2 PLXND1 CROT ADAMDEC1 TBC1D12 SRGAP3 ENKUR GPR15 BHLHE41 PGAM5 ANKRD22 ECE1 NYNRIN FHL2 P2RY12 CASTOR2 CERS6 SUV39H1 ISM2 NFKBIE ATP5IF1 IFI6 SLC6A4 IFFO1 RNASE4 SSBP3 CPNE5 ZBTB7A DPYD DSE CLDND1 CBX7 ZNF862 NLRP1 CLEC7A UBE2D4 MSL3 CFI TJP2 IL22RA2 CLEC2B CYSTM1 GORASP2 TNFAIP3 NLK ACE SLC11A1 CISH ATP8B4 GPR146 GNAI1 STK17B FLOT2 CTBP2 REXO2 OTUB2 FDPS CERS2 SNX33 CD83 ABCF3 ZBTB24 FGL2 GPR4 PRKD3 HES4 FBXW12 CKB LTC4S AIF1 ARHGAP28 HS3ST6 PECAM1 INSIG1 P2RY1 GCSAM SESN1 FES ALAS2 CXCL10 CYC1 SUN2 SQOR NUGGC IRF5 ADD3 RELB TRAFD1 GLRX NUPR1 ZBP1 MIPOL1 LURAP1 PXDN SMTN RELT PM20D2 SAMD4A NUP210L SESN3 ZNF300 KCNIP3 COLGALT1 RAB7B CPT1A PRKRA DBN1 F12 IL21R GPR158 CLIP4 SV2B GAPT IFI35 NONO GPR183 ADCY6 RNF144A RGS3 PPIL4 LPIN3 OAS2 TMEM71 COL5A3 IL1RAPL2 CNTLN LGALSL MYCN ATP11A FGF11 SOX13 ALPK2 GBP2 CPNE9 ARGLU1 GAREM1 PFKFB2 RAB27A ITGAD SLC22A23 SLC26A6 CTNND1 POR SLC8B1 STAMBPL1 IL10RA RAB38 HIP1R RNF115 CRLS1 RAB13 RMDN3 EHD3 SMAD9 ELOC IDH3A DAG1 PALM3 KCNH8 QKI ZCWPW1 CFB TIMP2 PRLR MPO RNF114 NFATC3 WFDC3 TNS1 MBP BFSP2 ERO1B MEX3B SYNPO2 SCN9A RBM4B MGST1 SLAMF6 MMP19 STIP1 APH1B UBE2L6 HTR7 HAUS4 PARP10 RPS6KA2 CITED2 FKBP9 STAT1 WIPF3 NMUR2 TEF SLC45A3 ATP6V1H NT5C3B DDX27 SEC24C AK2 JAM2 CIBAR1 SLC44A1 SLC66A1 RGS14 ATP6V1B2 WSB2 RBPMS2 STAT5A ZFP1 ZNF395 DAB2IP FCGR3A LRRC57 RSPH1 RHCG LRRC32 PRPF39 LAMTOR2 EPSTI1 SH3BGRL2 TNFRSF1B HSPH1 NR3C1 UQCC1 AGFG2 PAFAH1B3 GPBAR1 NFIX SMIM10L1 KREMEN1 FBXW8 CSF1 VASH1 MX2 GGACT SH2D1B CD9 COL26A1 MME BLM ABHD16B TMEM220 ATP9A TMEM230 BBIP1 MAFG HNRNPDL ZFP37 RPL22L1 GNAQ DOCK9 APOBEC3A PLCD3 DNAH7 FBXO36 DUSP15 OGFR STAB1 SLC35A5 CALHM6 TTLL5 PODXL2 SLC15A1 IL4R RTCB PISD ENDOD1 RALGPS2 INPP1 DDX6 BLK PLB1 SNX15 BAZ2B TRAF3IP2 ATP5MC3 ACTB SLC16A12 RAB20 ZNF771 COL18A1 XRN2 RHBDD2 DAAM1 IER3 SELENON CRACDL CRYBB1 LMBRD1 TM6SF1 IVD PYCARD PAM HAX1 TSPAN15 MAP4K5 CYCS TMEM106A EARS2 PIP4K2A DYNLL1 GIN1 CDC42EP4 S100PBP TP53INP1 NOTCH3 RAB3IP PKLR CA2 ATP1B3 MPP1 C5AR1 VAMP1 UBE2A RIPOR2 DEGS1 TRIM3 CAPG CAVIN3 PCYT1A CCR5 MYOF ZNF419 CASS4 LTBR SREBF1 AKR7A2 DGKD DESI1 DBNDD1 DYRK2 MGAM BAIAP2 EPM2AIP1 CADPS2 POLR1D KLHDC2 CDH1 M6PR MXD4 ATP5MF TCTN1 PLAGL2 ADCYAP1R1 PADI4 ERLIN2 DMBT1 RBM25 GNS IER5L PGAM1 MMACHC ZBTB5 FLYWCH1 NPHP4 TMBIM1 TRIM23 ABCC3 TOMM40L TRANK1 SLC18A2 DCBLD1 PEX10 IL17RE AKAP7 PEG10 IKBIP BIVM UBAC1 NRIP3 SMPD1 HEXIM2 CD14 PDE5A NCK2 PCDH9 PNP RAP1GAP EEF1E1 BTG1 ADCY3 GNB4 GPAA1 PLXNB1 IMPDH1 BCL2L1 PPT2 LIMS1 AAMP ITGAE IL1B JUN IL5RA PSMB2 NHSL1 CPOX VWF SLC7A6 ATG14 LYSMD1 WDR45B CALCOCO2 PTPRB ANKRD66 USP32 ZFYVE28 CD86 MSH6 TPCN1 SCIN CDC42BPB ZNF469 ZNF397 KIF1B XK FGD1 EXOC6B ELAC1 ANKRD33 CACNA1B GIMAP2 SCN2B EMB GET1 KDM1B CD300LB ADAM17 CSGALNACT1 OCIAD2 VSTM1 PSRC1 NAMPT SPARC HR NDST3 TRIB3 MAPK13 HARS2 PTPRO GFPT2 NOXA1 ARHGAP17 CCRL2 ZFYVE21 JAML PKNOX1 NUDT4 SASH1 NMRK1 FRMD6 GAS1 TBC1D8 ZNF311 MYADM CD47 TRIB2 CLEC4E OMG UBE2E3 CENATAC STARD5 KLHL22 RBCK1 IFI44 FCRLA HYPK EPN3 OTUD7B DCHS1 OLR1 NCSTN HSPB1 RIGI CYTH3 GOT1 CAPN15 ATP6V1E1 NAPSA ZNF706 NAIP ARL10 IL16 COX5A SLC25A33 TLR5 STX3 DRC4 ASH2L DACH1 KBTBD2 GZMK PFN2 SPSB2 FARSA CIAO2A GATA6 ZNF345 ST3GAL5 CIITA TLR7 IGSF8 FXYD6 STX11 HIGD1A EGLN3 PAQR8 ZNF227 IFI16 CTSC MCM8 DBP CDC7 CLASP1 NOD2 ANXA3 LUC7L BDH2 CTPS2 S100A11 TTYH3 RENBP H2BC21 PTDSS1 HSPA1A RRBP1 HMBS GPSM1 RUNDC3B SLC22A15 CTSH TBC1D9 SLCO5A1 CCDC62 SCN2A GLRX2 CHST1 OTULINL ADGRA1 TRIM14 TPI1 GLIPR1 TXNL4B CD74 ADRB3 AKAP1 KREMEN2 ABHD1 GPX4 BTG3 TMEM51 IRAG1 WDR35 PIP5K1C RBPMS HACD2 STAC2 CLIC5 TOM1L1 PDZD11 USP31 TRABD2B PPP2R2C MAG CYP2J2 MITD1 MGAT1 ATP12A SIPA1L1 EXOC3L2 ZC3H12C IL17RA SYNGR1 SPTLC1 GATA2 CD274 POC5 TCF7 PLVAP C5AR2 PNPO CMKLR1 COPS2 C1D IFT25 SLC6A20 CDH20 GHSR YARS1 GPAT4 CCDC15 ATAD1 PDK4 ANXA2 RAB32 SWT1 CUX1 TARBP1 B3GNT6 ZSCAN26 CHPF SNTA1 TMEM134 DRAM1 CDHR5 CDCA7 ETAA1 SF3B1 TMC1 MVP CALCRL ITGA2B TMEM107 NIPAL4 ZDHHC13 ZNF527 TNFSF13B SDHA EXD3 SERTAD3 RHBDF1 PSAP ACSF3 DDX1 FBXL4 SPRED1 NCKAP5L CMTM4 NDUFA5 TARDBP PSMA2 SPINT2 CR2 CCSER1 NME8 ANAPC5 MERTK IL9R CDH10 CDA TIGAR STAT3 PRR5L LDLRAD3 HS6ST1 UCP2 POU6F1 TMEM150B MMP14 ELOA MIS12 TUBD1 SOCS1 PTPRN2 COMMD10 ARL6IP5 ADCY9 PIBF1 CYP20A1 HRH2 SEMA3B EIF2AK2 CTTNBP2NL ANGPTL4 DIPK1A MAPK8IP3 RTL6 KLRG2 FBXL3 IL3RA YDJC FTL TNS3 LAP3 NRP1 ZBTB32 IRAK2 CSTF3 EMID1 GPATCH3 MAPK6 EPHX2 C3AR1 PHKA1 AHCY TRIM58 NIBAN3 TLE1 TM6SF2 NLRC5 SLC35E4 PRIM1 PBX4 EPB41L2 DNAJA1 GPR34 KCNN4 RASSF4 CYBB STRIP2 ZFP36L2 TPPP MBIP UBASH3B FZD2 SPDEF TP53I11 ABTB2 CYB561 LGALS1 KYNU LAMTOR3 IL10 H1-3 STXBP3 HPRT1 ABHD3 TPP1 CCDC106 SALL2 RNF14 AK1 P2RY10 MMGT1 GALK2 ZRANB1 PRCP FOXJ2 ISG15 PKM CLEC10A PTGDR SAMSN1 ACSL5 DNAJA3 TCF7L2 HHEX PADI3 ABCB1 CDC42EP3 GLB1L TMEM14A MMD MTFP1 ZNF398 LYSMD2 DLC1 ITGB5 PYGM PGK1 MEIS1 ENOPH1 GATA3 SVIP IPO11 ICAM1 SRSF12 ABO CCNG2 OPHN1 ENO3 DNER NFYA BCOR RCOR3 BRD8 FBP1 SQSTM1 WARS1 CD180 MON2 PLD3 SLC6A2 RBL2 MAP2 BAZ1A SEC23A RNF44 EPN1 CD1B TESK2 KIAA0930 BTBD8 TLR2 GLMN ADAP1 URI1 ARPIN CD40 SHISA5 FANCE TREM1 IRF8 HCCS SORBS3 MGST3 FILIP1L SDR42E1 PROK2 ANXA6 CHPF2 ASCL2 DDR2 TBC1D8B RCCD1 NECTIN2 ZNF711 ERO1A GDAP2 DOK2 NAGK TMEM106B SPTLC2 CLCN7 TM2D2 HAVCR2 ZBED5 RYBP AMN1 ABHD5 AQP9 ELK3 PWWP2B PSME2 DPM2 CCDC28A DAGLA MDH1B PROCA1 FZD4 GSTM3 CHI3L2 CDK19 SLC22A4 SLC40A1 RBM38 RAB18 TCN1 ZDHHC2 SIGLEC1 GBP5 ADAMTS17 TCAIM PIP4K2C PSMB9 WNT5A MLLT6 CUEDC1 LARGE1 GNAS MAGED4B SMIM15 TLR8 TUSC1 RIMBP3B ABHD14B YWHAG AVIL MPV17L GNA15 TBC1D16 FAIM MAB21L3 ADORA2B WWC2 ADAM11 DEDD2 FAM216A TMIGD3 PDLIM7 MYLIP SRL CDADC1 VDAC3 IRF1 PLOD1 RORC TTC13 KSR1 INTS13 ANAPC4 FCER2 PTK2B CLIC2 ZNF548 ZGRF1 PLIN2 DLGAP4 PPFIA1 ATG7 RCC2 GDPD1 SGMS1 NFIC ALDOC TPST2 PRKCG NRP2 SCO1 ZBED1 MSMO1 CLEC1A GBP4 MAGED1 PPP1R9A TLNRD1 MRPL33 SRSF5 FADS1 BSN CUL4A NACC2 SPOCK2 PCCA CDKN2AIP HSPD1 CD300LF ANKRD34A ARL5C ADAT2 TXNDC16 CD68 PYGL LTB4R NKAIN3 DUSP5 ERAP2 ITGB3 H1-2 TMCO4 PPM1E FAM111B PDE9A PHETA1 CDH13 PHETA2 SLCO2B1 DERA ACKR2 KCNK10 MRPS15 CRAT XRRA1 IMPACT MVB12B EFHB ZBTB12 CYFIP1 TST ABI2 BATF2 RABL3 TXK NPHP1 CBR3 MAP2K6 ATRN ARL16 SHTN1 PARP9 CARS1 ARPC5L AARS1 ACSS2 DGKE F11R LGALS12 DAZAP2 CFAP45 CRLF2 ZNF354C ETF1 ABCA3 GJC2 AP2M1 YPEL5 RUBCNL NHLH2 KDM4B CPED1 TRIM47 MAP4K3 FXYD7 B3GALT4 TMTC3 RAB37 PARL SRXN1 PLEKHA4 CD44 GARIN1A ARHGEF12 EXOSC10 SKAP2 NR1H3 TNFRSF25 TEP1 KCNA3 C1S TRPC1 PPP1CC PBXIP1 HPCAL1 EDNRB MT1E KIT HK3 GFRA4 SPTSSA ZBTB25 MOCOS ZNF683 GRIN3A BPNT1 ATP6V0E1 EPC1 CLU LLGL1 F13A1 FZD1 UAP1L1 ZNF585A DOCK4 UGCG GCHFR PTGS2 LDLR SLC68A1 UBA7 TPD52 TTF1 IDH1 FAM76B TLR4 FAM25A CDYL2 MICU1 CDKN1A LGALS9 IGFBP4 ADGRG5 SEMA7A CIRBP BRAF CALU POLR1G NCKAP1 RMND5B GLE1 ST3GAL3 AP3D1 ZCCHC14 NDUFAB1 SLAIN1 LACTB PNPLA6 NLGN3 MICU3 VCL RAD9B PGRMC1 RNASEH2A PRDX3 ABCA6 ADM ARHGAP32 ELAPOR2 CD72 AK9 NUDT10 CTDSPL2 ZNF362 CD7 ARMC12 GAB1 SSPN C1R VDAC1 ME2 SPHK1 FCSK RBL1 ZNF710 PLXDC2 HIP1 CTNNA3 CCDC157 ZBTB4 TRAPPC6B STK3 CALD1 TUBB1 RBM23 RCBTB2 NUB1 SPART TIPE3 IRF4 SLC25A27 ABCA2 ZNF10 TGFBR3 CTSA METTL17 MAP9 LRRK1 ZNF84 RGN ABCG2 P3H3 RAB27B KAT2A LEPROTL1 SPATA7 GNG11 PTPRR PIGR SP6 IL1R2 CTSZ CEP76 GK5 DLAT DHX57 OPTN P2RY6 GPHN CHST15 B3GALNT2 CTIF SLC31A1 TTLL3 RBM3 ZNF713 OBSL1 EFR3B SEMA4F GRAMD1A CREBZF CSF1R CD276 COX7B2 TSPYL2 AGL GLG1 ATP13A3 TFEC DRC10 DRG1 MICAL1 CAB39 GLRX5 CLIC4 CARD10 MTFMT RAB44 IRF7 HYAL3 CRYL1 CAPRIN2 ZEB2 IFT80 SLC16A5 KLF17 ZNF865 ATP5F1C EPB41L1 DIXDC1 DTD1 TRAPPC6A SYT4 RNF207 GLIS3 ATF3 NFYC NCMAP ACO2 COQ5 MLH1 AIFM3 CLEC1B NPTX1 ZNF496 SERPINI1 SFT2D2 RHOH HERC3 MRPL34 STRBP IMMP1L ACSL4 SRGAP2 ARRDC5 NPC2 RIPK1 NUDT12 PLEKHA1 ZNF283 MPC2 RASSF6 KLRD1 MLLT11 TSPYL4 ATP1A1 RSU1 IL7 DPP8 DPP3 MCOLN2 ACTA2 PIEZO1 RNF10 SCIMP ABCD3 KCTD18 MT2A TEX2 MUC19 RIPK2 TSPAN18 ZNF672 DENND10
Column: pone.0239938.s002.xlsx-SevVsCont_wk4DE-genes
Caption: to uninfected cohorts to assess differential gene expression from a total of 14,525 genes (**S2 File**)  (XLSX)  Click here for additional data file

Genes (1669): ZFP37 TPM4 ASGR2 ZSCAN26 SMPD1 IMPDH2 JAM2 PSRC1 S1PR1 TIPE3 ATF6 TTLL3 FCER2 COX7C TSPAN15 VSTM2L DYRK1B MME GPD1 GIMAP2 SPSB2 NUPR1 MLLT6 HDAC10 OPTN GNGT2 ZSCAN2 EIF1B PEX10 KCNJ2 LRRC25 HMGCS1 RAB39A GPSM1 APOM HSD17B12 TDRD6 TRIM58 PARP12 GTF2H1 FOXO1 AXL TBC1D8 TMEM204 PRKCI NDUFB1 PRPF40B PALM3 SLC11A1 F13A1 CDC42EP4 ABCG2 TOLLIP DAPK2 EPHX1 SOX4 PYGL SUSD1 SLC34A3 BTG1 FAM219A MAP3K8 SIRPB1 GNAQ SLC22A17 GNB4 SCN1B PREB SSBP4 PWWP2B PLOD1 DDX1 SLIT3 ZNF697 CTSS IER5L SH3BGRL SCD FXYD4 PIK3R3 SERPINE2 ARHGAP21 TEX22 GREB1 CD59 CEP131 ZNF414 GPR137B PPARGC1B UBE2E3 SERPINE1 EVA1B PLXNB1 ANO2 DGKG AMN1 LUC7L ACP5 ARPIN HECTD2 RILPL2 CSPG4 HSD3B7 MEIS1 UAP1L1 JAM3 PLSCR3 TMEM51 MT2A C1R KLF8 WDR13 GRB7 RCSD1 ZDHHC14 LRIG1 ERO1A TIGIT ANKRD63 ENAH SELENON OBSL1 GAREM1 GATA6 YBX3 MS4A7 ACKR2 PHC1 GFRA4 DLAT PLGRKT PRR7 MAP2K6 C2 SGCA ATP6AP2 AGFG2 SYTL3 NUB1 IRAK3 IPMK ZPBP DUSP1 PAPSS2 PAQR8 KCND1 CSGALNACT1 IL20RA SERPINB1 DSE CDHR5 TRMT44 SPMAP2 DCHS1 ANGPT1 RGS14 NPRL2 NR1H3 RASEF FES CIZ1 GBP4 HK3 PLAUR NOD1 AHCY SMAD9 GRK3 DBN1 NLRP1 TBC1D9 STIM1 ZNF140 ING4 YWHAQ SDHAF2 PATZ1 BCL2A1 POMT1 LIMS1 PIK3CB TTYH3 SPATA13 MOXD1 MAGED4B SNX7 AIFM3 RAMP3 SHISA5 CRLF2 MAPK11 ATP6V1A DAAM1 RTCB CMBL PDLIM7 PLPBP ARHGAP4 ATP23 GBA1 BACH2 FCHO1 ACP2 ATG9A STAC2 PLCL1 SIGIRR ALDH4A1 PARVB CD247 LAMTOR3 PABPN1 CERT1 PLVAP TALDO1 BAIAP3 GJA10 PDE12 LARP6 VPS4B KYNU MTMR12 STAT1 AMT PEPD CYGB LGALSL PYCARD P2RY1 HES4 ZCCHC3 NOXA1 PGAM5 FAR2 SLC35F6 TRIB2 MRPS31 CST7 TOX AASS CXCL5 MPP1 KCTD1 NIBAN3 TRAF3IP2 DMD FCGR3A RIMBP3B RRP1 PPA1 CCR6 SPTLC1 GAS7 ST8SIA1 CD14 MYO9A ENDOD1 GPR31 HSPB8 TAMM41 LCLAT1 ZNF84 LAP3 SEC14L5 CD44 ESPNL SUFU RNF14 CPNE7 NCBP1 NFYC ITGA3 EARS2 NR4A1 CD1E CLU TNFRSF8 DNM1 OCIAD2 L3MBTL3 ZBTB46 CCDC17 SLC35G1 NUGGC PPP1R9A SLC38A5 CASP1 CTNNA1 ADM2 HBA1 AGAP2 RGS20 ENPP4 YARS1 REEP2 PRKCZ GLB1L API5 CCNI MT-ND6 CENPV C5AR1 TM6SF2 KMT5A AK2 NDFIP2 TCF4 AGAP3 GBP2 CTTNBP2NL KLHDC3 FOXP1 MAPK12 TLE2 FBF1 DRAM2 AMD1 SELENOT CTSC RPE EHMT2 CD86 ATP13A3 NKD2 OCLN IFI16 NCAPH2 NEURL4 LDLRAD4 CLSTN1 DNASE1 CCDC88A CREBL2 CLEC4A EPSTI1 TLR4 USP20 IFT22 PCID2 HACD2 PHYKPL SPOCK2 BCOR RRAS DLG3 ATP1A1 ABI2 IL10 SIDT1 SALL2 SCO1 KLK1 STEAP3 APPL2 GRAMD1C ZDHHC2 GCSAM NPHP4 LACC1 PDIA3 TCF7 FBXO44 AIF1 ZNRF1 ABHD16B PPOX CDC42BPG RGL2 XYLT1 TCTN1 OSBPL7 BCL2L15 IL1R2 ARHGAP17 SKAP2 ACTR3B SCP2 KIF5C PDE8A GP5 MAP3K12 SEMA3B TXNL4B HAVCR2 RFX5 F2RL2 EIF2AK2 STX2 MERTK PLAGL2 PTPRH FOXO4 PRKRA CYTH3 SLC22A4 WDR59 NT5C3B PCBP4 AP4M1 AKAP7 PRCP ARHGAP39 MRC2 SH3BP4 RUNDC3B RPS6KA6 ATP1B1 SORBS3 R3HCC1 AKAP8L ADAMTS2 HDAC7 AGMAT RNF168 LMBR1L PIK3IP1 TCAF1 EPHX2 LDLRAD3 PEG10 CABIN1 SH3GLB2 KCNQ5 MLLT11 GOLM1 EMID1 PROKR1 IFI44L PTPRR ELAPOR2 PGAM1 LAMA4 PNP RFX1 RBCK1 TIGAR TTC28 SOX13 SPATA6L RAB4A MAP3K20 TRIM28 FER HMMR UBE2G1 ST3GAL3 MYLK AEBP1 LGMN HPRT1 PAK1 IL10RA MICU1 MITF BRCC3 FKBP15 CNDP2 MOB1B APLP2 MAP4K2 STX18 IDH1 PLEKHB1 SLC25A33 SDSL IPO11 CDKN1A DHRS7 HMOX1 IL17RC CD83 ZNF219 NRP2 CD200 INPP5E RP2 ECE1 PTPRS TMEM230 DENND2B GP9 MVB12B RBM23 LRRC1 XPO1 DEF6 ATP1B3 NEXMIF ZNF672 GALNTL6 DNASE1L1 TNFSF13B LTBR ZHX3 COX6B2 XRN2 IL1R1 KRAS TNFSF10 CHD3 RFX4 ACSL6 FXYD7 GNG2 RAB18 MTHFD2 PLEKHB2 F11R TMEM106A CCDC181 CIAO2A CMAS NCKAP5L ZNF362 TCF7L2 HCK CMPK2 DENND6B TRIM25 RFXANK TFEC GNA11 PLEKHA1 CSF1R ARMCX6 DENND5A KANTR HHLA2 CFAP69 RTP4 PLEKHG2 PNPLA7 METRNL AOAH GMPPA BLK CARD11 PAGR1 PLXNA3 TUBB3 CD37 DOC2A NKAPL MRAS SULT2B1 ALAD TMEM50B ABHD6 ACE SCML4 DCPH1 SYNPO2 SDHD SHANK2 TAP1 LYZ ETF1 PSD3 PHKG1 TPM1 CHST1 RNASEH2A CISH SLIT1 CALD1 IRF2BP1 RASSF6 ARHGAP5 ANAPC2 NAGK ARRDC4 HIP1R GSR MAPRE2 GPBAR1 SRXN1 KLRB1 RETREG3 GZMK IL7 PCED1A DMWD FADS1 PRDX3 COL5A3 CAMKK2 FOLR2 NIBAN2 THEMIS2 RPS6KA2 TSPAN32 MEGF6 TNFRSF1B CPED1 CRAT TARS3 ACAP1 TSKU RSU1 KCNH8 NHLH2 ADGRG6 BAZ1A HIP1 ADCY4 MCFD2 LYL1 MAPK8IP1 PRDM16 CORO6 GTF2IRD2 CALCOCO2 TGM2 ACTR1B MFSD6L PHETA2 NFKBIE PYGM KCNK5 FUCA2 ADGRA1 NFKB2 ACSL4 SLC15A3 ANXA6 HRH1 KLHL3 WHRN LIPA FNBP1L P4HTM ZNF32 ENO1 XK GRIN3A LYSMD1 NQO2 CDC42EP3 PIP4K2C CDC42BPB TREML1 CDH10 SLC16A6 SRGAP2 EGLN3 CD300A MUC15 PER2 FAM117A MS4A8 DENND2A MOCOS PDIA5 ZKSCAN5 WNT5A KCNQ4 CASP3 TREM1 CLIC2 SPATS2 UGCG CDCA7 PARP14 PANK3 SV2A SCPEP1 MTM1 ACY1 ABCC9 TRIM7 SCIMP MEGF8 ANO9 SLC45A3 TBC1D16 TAL1 RABL3 ZBTB47 KDM1B BAK1 TLR8 H2BC5 TMC6 CPSF1 PAM BDH2 CCRL2 CDC25B ICA1 SH3RF3 EPC1 PFN2 FBXO31 SH3GLB1 ABCA2 PLEKHA4 BMF LY6G6F CD276 FFAR2 ZNF865 MX2 TEPSIN INSL3 DBP PBX1 STXBP3 NDST3 MPEG1 OLR1 CRLS1 FAM131B BSPRY C3AR1 ANKRD23 VASH1 FBXL14 DISC1 ATP8B2 UBXN8 HSD11B1L NECAB2 SCARF1 MOSPD2 ELMO1 ODAD1 PALM2AKAP2 RNF144A IRF8 RHBDD2 JAKMIP3 C1QC FNDC4 RASGRP2 IFIT5 DPY19L1 TUBGCP6 SPECC1L TMC8 TLR6 SEMA3G LRRK1 ATP12A KCNIP3 PLD3 MLLT3 KIT YWHAG TXNDC16 S100A1 CARMIL2 GNA15 ADCY3 WWC2 FLOT2 RAD23B SLCO2B1 TRPC1 FUT4 FXYD5 EXOSC10 CDC34 RBM11 ANXA3 ERAP2 MT1E ZNF853 RHCG BMP6 ITSN1 CCR2 TLE4 FXYD3 GMEB2 CALHM2 MTURN ZNF37A BAIAP2 NCAM2 RGS18 ME2 TXNDC17 TNRC6C UBE2V2 ASCL4 CORO1B ANKRD22 BCL7B MINK1 CREB3L1 MX1 TSPAN33 PLCB4 SESN1 SYNGR1 PCYT1A SPINT2 SPG7 HS6ST3 GSDMB DDX19B BLTP3B PDGFRA EPB41L1 PDE4A FAM20A RIPK1 ARHGEF9 MFAP3 SUGCT CATSPERD CELF5 GPHN DRAM1 SLC15A1 GPR173 RELT MAFF PKM LGALS12 BCL11B RAB1A PF4 IFT122 HNRNPLL KREMEN1 EML3 PVRIG ATP8B4 ZFAND2B PTGFRN SEC23A CDH24 CMTR2 PXDN RNF19B ZNF428 CD7 KBTBD11 LETM1 PLEKHF2 ABAT RIPK2 WARS1 KIAA0930 ASAH1 ZFYVE28 SGCE NFE2L3 HCST TONSL BRF1 SLC43A3 TRIM14 JAZF1 SBK1 PDZRN3 ZC3H12C LGALS9 CNNM2 MPV17L MIER2 AFF3 SLC27A2 SQOR SPHK1 NAV2 CD200R1L LAMP2 SLC2A6 GABBR1 ANKRD55 PLAC8 TMEM144 DAB2 IL27 CLASRP FHL1 PLAU TICAM2 TMCC2 ARMC12 H1-2 STAG3 DHRS9 SNRNP70 SLC13A4 MROH5 EVI5 ATG3 SOWAHD CD74 TMCO1 GRAMD1A RNF208 SGMS1 SLC6A4 PCGF5 ATAD1 TIAM1 ARHGEF1 SPEG TMEM163 CD320 SYCP1 CHP1 M6PR CHN2 NAALADL1 SLC36A4 TUFT1 SPART SLC16A10 GAS2L1 PJA1 SAMD4A CFI SMOX FBXO2 TENT5A NCMAP ZNF76 LGALS4 RFESD CFAP74 ASPRV1 KIFC2 PDE7B BIN1 ZNF366 TSPAN18 BTG3 ABCB6 CCL8 ACTN1 CREG1 SLC16A5 CD3E TSPAN7 TGM3 ACAP3 ALAS1 GCLM SLC35E3 TLE5 IQSEC2 CDADC1 RRAGD TEKT2 CPSF2 KLHL5 FSTL1 FOXP3 TRIM21 FGF11 SPPL2A HIGD1A NFE2L2 DUSP11 RSAD1 IFI44 C7 DOCK7 INSIG1 PTPRF PDE3A ASB2 SP6 ZDHHC13 TLR5 POU6F1 CDK14 PPBP SCN9A ZNF462 CD79A SH2D2A MAPT GPR15 RBMS2 DTX3 MEMO1 TMEM150B DTX1 SCN4B IRF1 RAB7B GLA ARHGEF10L GSTT1 IRF5 GLRX2 GLB1L3 FZD4 HSPA12B SQLE CYBB SDC3 WDSUB1 BPNT1 PRSS33 CACNA1H ARMCX4 TCAIM CPOX UGGT1 ZMYM3 SMARCD3 ZEB1 IL27RA RAB38 OAT VPS36 TIE1 RGS17 SLC8B1 EMC3 RSAD2 P2RX1 HK2 LMNA QKI RAPH1 MAF INSRR OLFM4 FAM171B CLEC1B KIF1C TSLIG1 TPP1 CYB5R3 SSBP3 CITED2 TMEM220 CDAN1 MACO1 GALNT7 RAB27A MSRB3 LGALS3BP ILDR1 GP6 NSDHL CYRIA NYNRIN RAB13 SCN2A PPP4R1 PNPT1 IRS2 ALDH1A1 ICOSLG DAAM2 SLC37A2 ENO3 CDH20 N4BP2L1 ECHDC3 CXCL16 GGT7 CA5B AMN TIMP2 MBD5 ABHD1 C1QB PHGDH IGSF8 EPHB6 MYCN CARD10 NMT1 CD27 SELP BAZ2B ZPBP2 PER3 HSBP1L1 FRMD6 ZC3H7B SLC12A7 ACO2 CRYBG2 C1QTNF6 GBP5 SCMH1 LAMTOR2 STARD8 SNX15 DGKZ NSMF SRL GPC1 CTBP2 HS6ST1 FEZ2 CERS2 DENND1C RPH3AL PBX4 TMEM9 ADAP2 LTC4S CA2 UBASH3B TCEA2 ZBTB20 STXBP1 FLACC1 B3GNT7 PCBP3 CSF1 URI1 ADAMTS10 LY86 CD300LF HGF MMEL1 CADPS2 GAS2 HDHD3 PDE2A IRAK2 NXN CCDC157 ZRANB1 TMCO4 CACNA1S ATP11A PECAM1 FANCE AP1G2 EPS8 PLXND1 ZFYVE9 TULP2 ZBP1 ZNF398 EFNA1 PSAP CDIP1 ITGAE SHF RANGAP1 PARP9 GAL3ST3 MEX3B RGS3 ITGAM IGFN1 KLC4 PARP10 CISD2 AGO1 EBI3 CANX ABHD14B ADAMDEC1 SLC26A2 FAM111B ANKRD31 PKLR LDHA ITGA2 GUCY1A1 GUK1 DLG4 DLEC1 MAFB SCAMP1 MTG1 CXCL10 C1QA PLCD3 COLGALT1 SUN2 TDG EMILIN2 CCDC106 BAG3 ELANE MSMO1 NSMAF ACER2 CDYL2 WIPF3 ALDOC PSMD11 ROR2 PITPNC1 BIVM TPPP PSME2 EHD4 ADRB3 RFX3 NMI TMTC4 CD1B CPZ SEMA4C MID2 ADM CXCL12 KLRC1 CD72 FBLIM1 STRBP TUBB1 CD40 XDH DCAF15 ANKRD33 HR DRC4 MBOAT1 LAT FOXS1 UCKL1 GNPTAB GPR141 ARHGAP32 NPR2 RORC FZD2 VDAC1 ATP6V1C1 CASP8 IDO1 CCND3 SBF1 UPB1 ADGRL1 SLC22A13 MYLIP ADAM17 SLC30A4 F2 DUSP22 LMNB1 CLIC5 MEN1 SRD5A3 PRMT2 MAPK6 CCDC187 SLC31A1 TRABD TNFRSF11A ASPH INPP5K BMP2K STAB1 GNS GK5 BFSP2 LGR6 CFP CROT CPNE9 NFIX KCNK13 EFR3A CLCF1 SELENOP ATP7A MATK TMC1 ASXL1 CAPN1 PDXK SCRN2 GLCCI1 SASH1 CD300LB EMP1 TAF9B IFI35 GSTM1 RGN CTNND1 ZNF286A CNTLN KTN1 GNG11 TMBIM1 RHOB CFB STMN1 CHST7 MSR1 DUSP5 TERT DOCK4 NCF2 ITPRIPL1 FST STK3 ARHGAP45 ARHGAP28 MAGED1 JUN PRXL2B CXCR4 COL18A1 SAP25 P2RY6 FAM151B OAS2 CYFIP1 SLC16A1 NUDT11 PGM2 FBXO7 CEBPA IKBIP SLAMF8 MVP ZNF827 ZNF438 KLRG2 ZAP70 DIRAS3 CD47 ZNHIT3 TOB1 CIRBP AMPD3 NACC2 ATG9B USP4 GMFB PTDSS1 AKR7A2 RCOR2 CTSZ DBNDD1 VTCN1 MAN1A1 CCDC86 PLEKHH1 NBEA NLRC4 NPC2 QRSL1 BRSK2 IRAK1BP1 RHOBTB1 OSBPL6 CIITA CALU FMNL3 LPCAT4 IL20RB SMARCA1 EPB41L2 PODNL1 TET1 TRPC3 ISG15 SH2D1B MAPK8IP3 ATP6V1B2 SMIM15 IRAG1 TRIM47 PTK2 MYOF PARP3 NUDT17 CLIC4 ESYT3 PLEKHO2 PTOV1 ABO ID1 CDK19 BCL2L1 LONP2 BEGAIN ZUP1 NOD2 LPIN3 LRWD1 GALM DYRK3 ICAM1 PTGS2 RMDN3 ACVRL1 PSEN1 APOBEC3A ZCCHC14 ACD ATP5F1C VPS35 RAP1GAP NAT14 TSPYL2 NME8 ATF3 CCR3 TLE1 JAK3 ZNF311 DRC10 NECTIN2 SCG5 NPHP1 SYNJ2BP CASP4 SERP1 ITGA5 CRTAM DMBT1 NFRKB DOK2 ADGRG5 GLT1D1 PROM1 TNFSF9 RNASEL ABCA3 ZNF575 CALHM6 SLC44A1 CLEC6A OGFRL1 TBC1D8B ATP10D ZFP1 MUS81 ADCY9 CCL19 TBC1D10C MXI1 UXT PSMA2 LTBP1 HRH2 LYSMD2 EFHD2 COL11A2 RAB11FIP5 ATXN7L2 DSTN MINDY3 SH2B3 SVIL PDLIM1 PIR FDFT1 HEXIM2 AKAP1 FUNDC1 CCNB1IP1 CCDC183 INPP5F MAN1C1 ZP3 TSLP MPP7 LGALS8 PCIF1 CD180 PLIN2 C1S ITGB3 MR1 EGLN1 NCALD TBC1D12 PIK3CD PAQR6 MAST1 STXBP6 ACER3 SPTLC2 VWF B3GNT6 PSD TRAFD1 ST6GALNAC6 TLL2 EXOSC2 CSTF2 GMPR FRMD4B ABCC3 RIGI AGFG1 SGPP1 MIB2 CYP51A1 GZMA IDH3A SRPK2 IL16 CASTOR2 IFIH1 LRRN2 CRYBG3 LYPLA1 GGT1 RCOR3 RELB TRIB3 TRIM65 H1-3 MMP19 MAP2 PDE9A STX11 ADAP1 FAM193B TBK1 KIF1B LACTB CKB ENPP5 NDUFA5 PILRA FCHO2 ACSL5 GATA3 FGD4 MFAP1 PTPRO AQP9 AIMP2 BATF2 MMP14 MAPKAPK3 IL18R1 TNS3 TAP2 WDR54 CXXC5 VCPIP1 RNF207 LAMP1 FBXO21 TLR2 SDC4 KLF17 HSPH1 SNAPC4 SYT4 PRAM1 SNX10 TPK1 TRERF1 RIDA MGST1 SLC46A2 TGFB3 ID3 JAG2 CDK5RAP2 CD8B CMKLR1 PLPPR1 RASSF4 CLEC2B DERA PRKCD EVL LY6G5B PLA2G6 RFNG UQCRB FGD1 PGK1 SNAI3 CTSH RRP1B TOMM34 SOCS1 KRABD2 STOM CCR5 UNC5A CHPF ZBTB4 CRIP2 ANKRD50 ACYP2 LDLR CCNJL TOM1L1 BCAS1 BNIP2 GET1 DYNLT1 MNS1 CLIP1 PTPRJ NRP1 ALCAM ADPGK EFNB1 MPPE1 FAM91A1 GCC2 KLHL22 ARL10 CTSB SPRED1 APC2 CCDC191 NCOA4 CD302 SPPL3 NUDT10 CD163L1 TRIM38 PTPN7 GDA CPXM2 ITGA4 SIGLEC1 RTKN LMF1 DAPP1 DGKD GJB2 ETHE1 MFSD1 SCIN ITGB1 XPC RBPMS PEX6 SHTN1 IMP4 SMS MAML3 UBE2A IVD AGPAT5 RIPOR3 RUBCNL CASP7 DHRS4 PDXDC1 PPM1E MGAT4B MROH1 GOLIM4 SPTSSA TPD52 CHCHD10 NAMPT BLOC1S5 TNFAIP3 ACAD8 HMG20B KCNMB4 TENT4B AKR1B1 NAIP DUSP6 BCAR1 SLC25A19 NDUFAB1 DPEP3 LTBP3 ZNF184
Column: pone.0239938.s002.xlsx-SevVsCont_wk10DE-genes
Caption: to uninfected cohorts to assess differential gene expression from a total of 14,525 genes (**S2 File**)  (XLSX)  Click here for additional data file

Genes (452): RASGRP4 BAK1 GEN1 PLP2 CCNJL ARHGAP32 MGAM STX18 UNC5A CYTH3 DMBT1 TNFRSF11A BLK DUSP22 LTB4R ATP1B1 IL10 RELL1 DMD MTHFD2 LAMA4 NUPR1 RFX2 PRDM16 CCR5 RBM3 EMID1 SLC40A1 CDKN1A DAB2 DERA COX5A IL1R1 CADPS2 ST3GAL3 CLEC4D ALAS2 CENPM B3GNT3 MME CD300LG DNAJA3 KCNIP3 SGK1 DOCK5 PFKFB3 NHLH2 VDAC1 HSPD1 UCP2 FDPS DGKG PXN H2BC5 MINDY3 EDNRB LETM1 ZSCAN30 MCM8 NDUFA5 CDC42EP3 LMNB1 FHL3 DHRS4 ZNF496 ATP1A1 FCGR1A YPEL5 HAX1 CD40 CHI3L2 SDHAF2 LCN2 GPHN TBC1D9 MBP GPR15 STX2 HRH2 COX7C CD180 UBE2V2 NMRK1 ANKRD31 ADGRA1 HIBADH TSPAN33 CLEC7A SLC25A33 PIGR ARHGAP18 DAGLA EFHC2 HHLA2 CLEC1A PIBF1 DUSP15 ADM IL5RA NUGGC BCL2A1 COL18A1 MT2A ABCA13 TLR7 LURAP1 TBC1D16 LAP3 PRNP SLC6A4 ZFYVE28 TPPP3 EFR3B PTGS2 SH3PXD2A FMO2 ATP1B3 TRAFD1 DNAJA1 GATA6 SNX10 TIPE3 RBM23 PNPLA8 CALCOCO2 HPGD MT1E SHCBP1L EPHX2 KCNH2 SVIL P2RY1 TMCO1 ASAH1 MPP2 TXNDC16 LPAR2 SDC3 GBP4 GPR34 DRAM2 BAZ2B SALL2 CCDC86 B3GALNT2 TIAM1 SLC16A12 SLC15A1 RAF1 IQGAP2 GCSAM SLC44A1 DENND2A SVIP C5AR2 DHRS9 CPNE5 MYADM DHRS13 NOD1 CD72 SYT4 OTULINL HBB RIPK2 PXDN GLRX2 PPM1E WHRN FLOT2 RNASE10 AKAP7 DEDD2 ADAM11 GAS1 TARS3 IMPDH1 ELOC NIBAN2 NFE2L3 TRPC1 ACO2 CUBN TESK2 ZBP1 GM2A MRC2 TM6SF2 SRSF5 CA5B DNASE1 TRIB3 PBX4 KLHL22 OSBPL6 JMJD1C ASGR2 VCAN LTBR ARHGAP5 TCTN1 HR TMC1 GIMAP2 PFKFB2 CHCHD10 GBP2 LGALS12 VAT1L RYBP ADAMDEC1 ANGPTL4 MOV10 STK3 ABHD3 DCSTAMP UQCRB GNAI1 TTYH3 MROH5 PDE9A KLRC1 CFB BFSP2 MAFB PLAC8 GYPB TOMM40 A2M SOX13 DLAT CTSH CHST1 SH3BP4 PLXNB1 RNF149 MAPK6 GPR4 MRPL34 CTSZ FKBP9 DYNLL1 CYP2J2 CXCR4 ADRB3 ZNG1B PRXL2A DRC10 ID1 DDB2 WDR45B ALOX15 TIMP2 GJA10 CROT ERMAP NDUFAB1 ZNF8 DUSP10 CAMK2G FRZB STXBP1 PYCARD FADS1 HSPE1 OLFM4 WARS1 HSPA12B FAR2 YARS1 GNG2 JAML TNF EPHX1 PLAUR SRPK2 H1-3 CYCS ANXA3 GDA AXL ENKUR FARSA CMAS LAMTOR2 PADI4 ABCC3 KDM4B HPCAL4 RAB44 KCNH8 FGD1 TET1 HBA1 CD83 DAAM1 STXBP3 STX11 RUVBL1 TGFBR3 ACE MERTK PFN2 ZFP37 L3MBTL3 JAM3 SH3RF3 HIGD1A SSX5 CALCRL HS3ST6 SMPD3 SGCE C1QB SCN2A NRIP3 ITGAD PREB PKNOX1 RRAGD PPP1R16A CIRBP RPS6KA2 FCER1A CD209 DCHS1 GNS PLIN3 MTMR12 IRS2 PYGM AGMAT HGSNAT RHBDD2 EFHB WEE2 SCIMP FCER2 ABCB1 ZFP1 CD300LB OPTN ADPGK PRR5L ELANE ENO3 HIC1 TNFSF9 MDH2 SEMA7A IVD TRIM14 MAOA PRKRA ATP6V1B2 IL1R2 TRIM21 ZP3 HAVCR2 BAG3 PSMA6 EPSTI1 ANKRD2 MIPOL1 LRRC57 FOXO4 BCL2L15 CFI POLR1D AK2 CASS4 RGS14 CLEC2B MXD1 SLFN14 FZD2 SDHD ATG2A PLEKHG1 LAMC2 EPB41L2 CRACDL ZCCHC14 P2RY6 TTLL3 EMB SCIN IDH3A C3AR1 SEMA3B BPI SLC36A1 CKB MYLIP SCN4B SORBS3 ALOX5 IL27 BPNT1 PLB1 IL12B KCTD12 FAM131B DRG1 KYNU PEG10 IL7 OSCP1 DBN1 TLR5 CXCL10 USP32 RYR3 XG CLEC4E REEP1 LRRC32 RBM44 KCNJ2 NCKAP5L C1R SOX4 PTPRS ARG1 PIP4K2A PROKR1 TNS1 SULT2B1 LGR6 CLEC5A PRMT2 GLB1L3 C5AR1 NR1H3 CD276 FKBP4 PTPRF LY86 NCKAP1 LYSMD2 CDR2 ACSL5 AIF1 PM20D2 DUSP2 PLIN2 PI16 MMP14 HSPH1 STAB1 WDR35 RAB7B
Column: pone.0239938.s002.xlsx-ModVsSev_wk4DE-genes
Caption: to uninfected cohorts to assess differential gene expression from a total of 14,525 genes (**S2 File**)  (XLSX)  Click here for additional data file

Paper: PMC7652326 (part 2 of 3)
